Paper: PMC11721296
Gene lists read by software from the paper's tables and supplementary files (Rummagene). Names were converted to human gene symbols, whatever the organism studied; row order is not kept.

Column: jciinsight-10-184518-s116.xlsx-Table_S10-Unnamed_9
Genes (13): GAL, IL10, MPHOSPH9, MTO1, MTOR, MTPAP, MTR, MTRES1, MTREX, MTRF1, MTRR, MTSS1, SNX33

Column: jciinsight-10-184518-s116.xlsx-Table_S11-Table_S11_Up_regulated_genes_in_TLE_PZ_vs_NIZ_comparison
Genes (148): A2M, ACP5, ACTG1, ANXA2, APLP2, APOC1, APOC2, ARHGDIB, ARPC1B, ATP5MC2, ATP6AP1, ATP6AP2, ATP6V0C, B2M, BRI3, C4orf33, CALM1, CALM3, CAP1, CAPG, CAPN1, CCDC121, CD300A, CD36, CD52, CD53, CD59, CD68, CD81, CFL1, CHIT1, CIRSR, CSTB, CTSB, CTSD, CTSK, CTSL, CTSZ, CYB561A3, CYBA, DBI, DDX56, DDX59, DPP4, DUSP1, ECM1, FABP3, FABP4, FABP5, FCER1G, FCGR3A, FCGRT, FTL, FUCA1, GABARAPL2, GALNT12, GLA, GNAI2, GNAS, GPNMB, GPX1, GPX3, GRN, GSN, GUK1, GUSB, HCST, HEXB, HLA-B, HM13, HSP90B1, HSPA5, IFI30, IGFBP6, LAMP1, LAPTM5, LDHA, LGALS1, LGMN, LIPA, MARCHF2, MARCO, MGST3, MIF, MLLT11, MMP12, MTCL2, MTCP1, MYL6, NDUFA10, NDUFA13, NDUFB9, NME2, NPC2, NR1H3, OST4, P4HB, PABPC1, PDIA3, PLD3, PPIB, PSAP, PTMA, PTPRC, RASSF4, RPL12, RPL18A, RPL28, RPL34, RPL35, RPL41, RPLP0, RPLP1, RPS13, RPS14, RPS19, RPS20, RPS24, RPS27, S100A10, S100A11, S100A4, S100A9, SDS, SELENOW, SERF2, SH3BGRL3, SLAMF9, SLC15A3, SP110, SPON2, SPP1, SRP14, ST14, TMA7, TMSB10, TMSB4X, TPM4, TRAPPC10, TREM2, TSC22D4, TSPAN31, TUBA1A, TUBA1B, TYROBP, UBB, UQCR11, ZNF410

Column: jciinsight-10-184518-s116.xlsx-Table_S12-Table_S12_Down_regulated_genes_in_TLE_PZ_vs_NIZ_comparison
Genes (58): ASS1, ATF4, ATP5F1A, BHLHE40, CCDC122, CD14, CDKN1A, CEBPB, COL1A1, COL6A1, CRABP2, CYBB, CYGB, DCSTAMP, DDIT4, DDX51, DUSP13A, DUSP13B, DUSP14, DUSP15, DUSP16, EGR1, EGR2, FGR, FN1, FOS, GDF15, HMGA1, HSPA9, JUNB, MTMR9, MYADM, NCF1, NT5C, PDCD10, PEA15, PHGDH, PIM1, PNPLA2, PPP1R15A, PSAT1, RASGEF1B, RBM41, RPSA2, SARS1, SLC1A5, SLC7A5, SQSTM1, TAF1, TAGLN2, TBC1D16, TBC1D2, TICAM1, TXN2, UCHL1, WARS1, WDR12, ZNF385A

Column: jciinsight-10-184518-s116.xlsx-Table_S15-Table_S15_Up_regulated_genes_in_TLE_SOZ_vs_NIZ_comparison
Genes (60): APOC1, CD81, CYBA, DUSP1, ELOB, GSTP1, LGALS1, MT1A, MT1E, MT1F, MT1G, MT1H, MT1X, MT2A, MTA1, MTA2, MTA3, MTAP, MTARC1, MTCH1, MTCH2, MTCL2, MTMR10, MTMR11, MTMR12, MTMR14, MTMR2, MTMR3, MTMR4, MTMR6, MTRFR, NDUFA10, NDUFA13, NDUFB7, NDUFS5, NICOL1, NUPR1, OSBP, PHPT1, PTPN21, PTPRC, RBMX2, RPE, RPL23, RPL37, RPL38, RPS27, S100A10, S100A9, SERF2, SLC15A3, SLC25A30, SLC39A14, TBC1D24, TMED10, TRAPPC10, TRAPPC11, TRAPPC13, TSPAN31, UQCR11

Column: jciinsight-10-184518-s116.xlsx-Table_S16-Table_S16_Down_regulated_genes_in_TLE_SOZ_vs_NIZ_comparison
Genes (53): ATP6V1A, C1QB, C1QC, CD14, COL1A1, COL6A1, COTL1, CRABP2, CSF1, CTSA, DCSTAMP, DUSP12, DUSP13A, DUSP14, DUSP15, DUSP16, EGR1, FN1, HMGA1, HSD17B10, IL1RN, JUNB, ME2, MTCL3, MYADM, MYL9, NACA, NCSTN, PLBD2, PLEC, PLTP, RASGEF1B, RGS10, RNF40, RPL28, RPS18, RPS26, RPSA2, SOAT1, TAF1, TBC1D16, TBC1D2, TGFBI, TIMP1, TLN1, TMED1, TPP1, TYW2, UBXN10, USP11, WDR12, ZNF385A, ZYX

Column: jciinsight-10-184518-s116.xlsx-Table_S19-Table_S19_Up_regulated_genes_in_TLE_SOZ_vs_PZ_comparison
Genes (65): ASS1, ATF4, BASP1, CASP10, CCDC122, CYGB, DDIT3, DDIT4, DDX51, DNAJB14, DUSP13B, GDF15, GLB1L, HAMP, INTS11, MDK, MRPL12, MRPL14, MT1A, MT1E, MT1F, MT1G, MT1H, MT1X, MT2A, MTA1, MTA2, MTA3, MTAP, MTARC1, MTCH1, MTCH2, MTMR10, MTMR11, MTMR12, MTMR14, MTMR2, MTMR3, MTMR4, MTMR6, MTMR9, MTRFR, NCF1, NT5C, NUPR1, OSBP, PCDH1, PDCD10, PHGDH, PSAT1, PSMB6, RBM41, RPL37, RPL38, SLC1A5, SLC25A30, SLC7A5, SNX13, TBC1D24, TMEM92, TRAPPC11, TRAPPC13, UCHL1, WBP11, WDR19

Column: jciinsight-10-184518-s116.xlsx-Table_S20-Table_S20_Down_regulated_genes_in_TLE_SOZ_vs_PZ_comparison
Genes (72): A2M, ACP5, ANPEP, ARHGDIB, ATP6AP2, C1QB, C1QC, CALM3, CD36, CLU, CSTB, CTSA, CTSB, CTSD, CTSL, CTSZ, DBI, DDX56, DDX59, DPP4, DUSP12, ECM1, FABP4, FABP5, FCGRT, GPC4, GPX1, GUSB, HEXB, IL1RN, LDHA, LGMN, LIPA, MAN2B1, MARCO, MLLT11, MMP12, MRPL30, MYL9, NACA, NR1H3, P4HB, PDIA3, PGAM1, PLD3, PTPN1, RANBP1, RASSF4, RBM33, RGS10, RNASET2, RPL28, RPL41, RPS18, RPS26, S100A4, SDS, SELENOW, SLAMF9, SLC37A2, SP110, SPON2, SPP1, ST14, TGM2, TIMP1, TMSB4X, TPM4, TPP1, TUBA1A, TUBA1B, ZNF410

Column: jciinsight-10-184518-s116.xlsx-Table_S23-Table_S23_Up_regulated_genes_in_RE_PZ_vs_NIZ_comparison
Genes (188): ABCB10, ABHD17A, ABHD2, ACD, ALG3, AMFR, AMPD2, ANO6, ARHGAP17, ARSA, ASAP1, ATP13A1, ATXN2L, BCKDK, BMP2K, BRD4, CAMTA2, CAPNS1, CCDC97, CCL22, CCNK, CD46, CD59, CD84, CLU, CORO1C, CSF1, CTSA, DCSTAMP, DGKZ, DLGAP4, DOK3, DOLPP1, DOT1L, DPF2, DUSP1, DVL3, EGR1, EGR2, ERF, ERV3-1, EVI2B, FCMR, FERMT3, FGFRL1, FYB1, G6PC3, GANAB, GDI1, GGA1, GIT2, GLYR1, GMFB, GNA12, GNS, GORASP2, GPC4, GPR108, GSK3A, GTF2I, HMGA1, HSD17B12, IGHMBP2, IK, IL18BP, INTS4, IQSEC1, ITGAX, KIAA1191, KLK4, LAT, LDB1, LIMK1, LINGO1, LPAR5, LTBR, MAP1S, MAP3K11, MAPK8, MCRS1, MCU, ME2, MED15, MGRN1, MIDN, MINK1, MLF2, MOB3A, MRPL4, MSC, MSN, MYADM, NAGS, NCEH1, NCLN, NCOR2, NCSTN, NDEL1, NIPAL4, NOTCH2, NUP214, NUP62, OAS2, PACS1, PANX1, PDCD6IP, PDXP, PEA15, PER1, PHLDA1, PI4K2A, PIGT, PISD, PLBD2, PLPBP, PLXNB2, PLXND1, PNPLA2, POLR2A, POM121, POM121C, PPDPF, PPP1R12C, PPP1R15A, PRPF19, PTPN23, PTPRJ, PXK, PXN, QARS1, QRICH1, QSOX1, RAB11B, RAB3IL1, RASGEF1B, RBM33, RHBDD2, RIN3, RIPOR1, RNF4, RTL8A, SARS1, SCAMP4, SEMA6B, SERPINB8, SF3B4, SH3BP2, SLC25A29, SLC29A3, SLC38A12, SLC61A1, SLC7A5, SLC7A8, SLC9A8, SPRYD3, SRPRA, SRRM2, STRN4, SYVN1, TAMALIN, TCERG1, TGFB1, TGM2, TICAM1, TIMP2, TLN1, TMED7, TMEM127, TMEM214, TMUB1, TNFRSF1B, TPP1, TSPAN14, TTYH3, TUBB4A, UBE2Z, UBQLN1, UCP2, USB1, VEZF1, VOPP1, WASF2, WBP11, WSB2, ZC3H12A, ZMIZ1, ZNF385A, ZYX

Column: jciinsight-10-184518-s116.xlsx-Table_S24-Table_S24_Down_regulated_genes_in_RE_PZ_vs_NIZ_comparison
Genes (279): ACP5, ACTB, ACTG1, ANAPC11, ANXA2, ANXA5, AP2S1, APOC1, APOE, ARHGDIB, ARPC1B, ARPC2, ARPC3, ARPC4, ATOX1, ATP5F1A, ATP5F1B, ATP5F1D, ATP5F1E, ATP5MC2, ATP5MC3, ATP5ME, ATP5MF, ATP5MG, ATP5MJ, ATP5MK, ATP5PD, ATP5PO, ATP6AP1, ATP6AP2, ATP6V0E1, B2M, BCL2A1, BEST1, BLOC1S1, BRI3, BTF3, C1QB, CALM1, CALM2, CAPG, CD14, CD164, CD52, CD63, CD68, CD81, CD99, CDC37, CDC42, CFL1, CHCHD10, CHCHD2, CHIT1, CIRSR, CLIC1, CLTA, COPS9, COX4I1, COX5A, COX5B, COX6A1, COX6B1, COX6C, COX7A2, COX7C, COX8A, COXFA4, CRIP1, CST3, CSTB, CTSL, CTSZ, CYBA, CYSTM1, DBI, EDF1, EEF1A1, EEF1B2, EEF1G, EIF1, EIF4A1, ELOB, EMP3, ENO1, FABP4, FABP5, FAU, FBP1, FCER1G, FTH1, FTL, FUS, GABARAPL2, GAL, GAPDH, GNAS, GNG5, GPX1, GSN, GSTO1, GUK1, H2AZ1, H3-3A, HCST, HEXB, HIGD2A, HINT1, HLA-A, HLA-B, HSPE1, IFI30, ITGB2, LAMP1, LAPTM4A, LAPTM5, LDHB, LGALS1, LGALS3, LSP1, MGST3, MIF, MMP12, MMP9, MT2A, MYL12A, MYL12B, MYL6, MZT2B, NACA, NDUFA13, NDUFB1, NDUFB2, NDUFB3, NDUFB4, NDUFB9, NDUFS5, NDUFS8, NICOL1, NME2, NOP10, NPC2, OAZ1, OST4, PCBD1, PDIA3, PFDN5, PLD3, POLR2L, PPIA, PPIB, PRDX1, PSAP, PSMA7, PTGDS, RAB5IF, RACK1, RGCC, RGS10, RHOC, RNASET2, ROMO1, RPL10, RPL10A, RPL11, RPL12, RPL13, RPL13A, RPL14, RPL15, RPL17, RPL18, RPL18A, RPL19, RPL21, RPL23, RPL23A, RPL24, RPL26, RPL27, RPL27A, RPL28, RPL29, RPL30, RPL31, RPL32, RPL34, RPL35, RPL35A, RPL36, RPL36A, RPL36AL, RPL37A, RPL38, RPL39, RPL41, RPL5, RPL6, RPL7, RPL7A, RPL8, RPL9, RPLP0, RPLP1, RPLP2, RPS10, RPS11, RPS12, RPS13, RPS14, RPS15, RPS15A, RPS16, RPS17, RPS18, RPS19, RPS2, RPS20, RPS21, RPS23, RPS24, RPS25, RPS26, RPS27, RPS27A, RPS28, RPS29, RPS3, RPS3A, RPS4X, RPS5, RPS6, RPS7, RPS8, RTRAF, S100A10, S100A11, S100A4, S100A6, S100A9, SELENOH, SELENOW, SERF2, SH3BGRL3, SLC16A3, SLC25A3, SLC25A6, SLIRP, SNRPD2, SOD1, SPP1, SRGN, SRP14, SSBP1, STX4, TALDO1, TKT, TMA7, TMBIM6, TMSB10, TMSB4X, TOMM7, TPT1, TREM2, TSPAN3, TSPO, TUBA1A, TXN, TYROBP, UBA52, UBB, UBC, UBL5, UQCR10, UQCR11, UQCRH, VAMP8, VIM, YBX1

Column: jciinsight-10-184518-s116.xlsx-Table_S31-Table_S31_Up_regulated_genes_in_RE_SOZ_vs_NIZ_comparison
Genes (5): BABAM2, COL6A2, DUSP1, NUPR1, QPCT

Column: jciinsight-10-184518-s116.xlsx-Table_S32-Table_S32_Down_regulated_genes_in_RE_SOZ_vs_NIZ_comparison
Genes (6): ATP5F1A, CD36, CD52, HLA-C, IFI6, MMP12

Column: jciinsight-10-184518-s116.xlsx-Table_S34-Unnamed_9
Genes (5): ATP5F1A, CD36, HLA-C, IFI6, MMP12

Column: jciinsight-10-184518-s117.xlsx-Fig_4D-Unnamed_0
Genes (15): ACTG1, ATP6AP2, ATP6V0C, CSTB, CTSD, ECM1, FUCA1, GRN, HEXB, NDUFA10, NPC2, PSAP, TRAPPC10, TREM2, TUBA1A

Column: jciinsight-10-184518-s117.xlsx-Fig_4E-features_plot
Genes (6): ECM1, FUCA1, GRN, HEXB, NPC2, TUBA1A

Column: jciinsight-10-184518-s117.xlsx-Fig_4H-Unnamed_0
Genes (16): ALG3, AMPD2, ARSA, BCKDK, NUP214, PACS1, PI4K2A, PIGT, PLPBP, PTPN23, QARS1, RAB11B, SEMA6B, TPP1, TUBB4A, ZMIZ1

Column: jciinsight-10-184518-s117.xlsx-Fig_5B-Unnamed_0
Genes (12): BRI3, CAPG, CTSD, GALNT12, GSN, MTCP1, NDUFA10, P4HB, PTPRC, S100A9, SP110, TRAPPC10

Column: jciinsight-10-184518-s117.xlsx-Fig_S7B-Unnamed_0
Genes (1931): A2M, AAK1, ABCA2, ABCB10, ABHD12, ABITRAM, ABR, ACAA1, ACAD10, ACADVL, ACAP2, ACAT2, ACD, ACO2, ACOT11, ACP1, ACP2, ACP5, ACSF3, ACTB, ACTG1, ACTN1, ACTN4, ACTR3, ADAM15, ADAP2, ADAR, ADARB1, ADGRE2, ADGRE5, ADGRG1, ADIPOR1, ADSL, AFG2B, AFG3L2, AGPAT2, AGTPBP1, AHCTF1, AHDC1, AIF1, AIFM2, AIP, AJM1, AK2, AK4, AKAP12, AKAP7, AKIRIN1, AKIRIN2, AKR1A1, AKR1B1, ALDH16A1, ALDH1A1, ALDH4A1, ALDH5A1, ALDH7A1, ALDOA, ALG12, ALKBH1, ALKBH6, ALOX5, ALOX5AP, ALPK3, ALPL, AMD1, ANAPC13, ANAPC16, ANKDD1A, ANKLE2, ANKRD11, ANKRD28, ANKRD54, ANP32B, ANPEP, ANXA11, ANXA2, ANXA5, ANXA9, AOPEP, AP1B1, AP2M1, AP2S1, AP3D1, AP4S1, AP5B1, APBB1IP, APLP2, APMAP, APOBR, APOC1, APOC2, APOE, APOL2, APRT, ARAP1, ARB2A, AREL1, ARF1, ARFRP1, ARHGAP25, ARHGAP40, ARHGAP45, ARHGDIA, ARHGDIB, ARL6IP1, ARL6IP5, ARL8B, ARLN, ARPC1B, ARPC2, ARPC3, ARPC4, ARPC5, ARRB2, ARRDC2, ARRDC4, ARSA, ASAH1, ASAP1, ASB7, ASH2L, ASIC3, ASPHD1, ASPM, ASPSCR1, ASXL1, ATF3, ATF4, ATG4B, ATG7, ATOSB, ATOX1, ATP1A1, ATP1B3, ATP5F1A, ATP5F1B, ATP5F1C, ATP5F1D, ATP5F1E, ATP5IF1, ATP5MC1, ATP5MC2, ATP5MC3, ATP5ME, ATP5MG, ATP5MJ, ATP5PD, ATP5PO, ATP6AP1, ATP6AP2, ATP6V0B, ATP6V0C, ATP6V0D1, ATP6V0D2, ATP6V0E1, ATP6V1B2, ATP6V1E1, ATP6V1F, ATP6V1H, ATRN, ATXN7L1, AUP1, AZIN1, B2M, B3GAT3, B4GALT5, B9D1, BABAM1, BABAM2, BACH1, BAG1, BAIAP2, BANF1, BASP1, BBLN, BCAP31, BCL2A1, BCL2L1, BCL7C, BEGAIN, BEST1, BGN, BHLHE40, BID, BIRC6, BLVRB, BMP2K, BNIP2, BNIP3, BNIP3L, BOD1L1, BOLA2, BOLA2-SMG1P6, BOLA2B, BRD10, BRD4, BRD8, BRD9, BRF1, BRI3, BRK1, BRWD1, BSG, BST2, BTF3, BTG1, BTK, BTN2A1, C11orf21, C19orf53, C19orf73, C1D, C1QA, C1QB, C1QC, C1QTNF9B, C2CD3, C5AR1, C5orf24, C9orf78, CA11, CA2, CAB39L, CABIN1, CACNB1, CACNB3, CALCOCO2, CALM1, CALM2, CALM3, CAMK2B, CAMKK2, CAMTA1, CANX, CAP1, CAPG, CAPN1, CAPN11, CAPN2, CAPN7, CAPNS1, CAPS, CAPZA1, CAPZB, CARD16, CASP3, CASTOR1, CASTOR2, CATSPER1, CBFA2T3, CBR1, CCAR1, CCDC14, CCDC154, CCDC180, CCDC85B, CCDC85C, CCDC93, CCDC97, CCL20, CCL22, CCL3, CCNL1, CCSAP, CCT3, CCT7, CCT8, CD14, CD151, CD164, CD1C, CD300A, CD33, CD37, CD44, CD52, CD53, CD63, CD68, CD74, CD81, CD83, CD99, CDC16, CDC26, CDC37, CDC42SE2, CDC73, CDH23, CDK11B, CDK16, CDKN1A, CEBPB, CEBPE, CELSR1, CENPM, CEP120, CEP290, CEP295NL, CEP63, CEP68, CETN3, CFDP1, CFL1, CHCHD2, CHCHD5, CHD2, CHD3, CHD4, CHI3L1, CHIC2, CHIT1, CHKA, CHMP3, CHMP4A, CHMP4B, CHRAC1, CHST14, CHTF18, CHTOP, CIAO2A, CIAO2B, CIB1, CIC, CINP, CIRSR, CISH, CITED2, CKB, CLASRP, CLCN1, CLIP2, CLK3, CLK4, CLPB, CLTA, CLU, CMC2, CMTM3, CNBP, CNOT12, CNOT7, CNTLN, COASY, COL4A2, COL6A1, COL6A2, COMMD10, COMT, COPA, COPE, COPS7B, COPZ2, COQ4, CORO1B, CORO7, COTL1, COX17, COX20, COX4I1, COX5A, COX5B, COX6A1, COX6B1, COX6C, COX7A2L, COX7C, COX8A, COXFA4, COXFA4L3, CPNE2, CRABP2, CREB3, CREBBP, CREBL2, CREG1, CRIP1, CRTC2, CRY1, CRYAB, CSF1, CSF3R, CSNK1A1, CSNK1D, CSNK1E, CST3, CSTB, CSTF1, CSTF2, CTBP1, CTCF, CTDNEP1, CTNNBIP1, CTSA, CTSB, CTSD, CTSF, CTSH, CTSK, CTSL, CTSS, CTSZ, CUL2, CUL5, CWF19L1, CXCL16, CXCL8, CXCR4, CXXC5, CXorf38, CYB5A, CYB5B, CYB5R4, CYBA, CYBB, CYC1, CYFIP1, CYP27A1, CYSTM1, CYTH2, CZIB, DAB2, DAD1, DAGLA, DALRD3, DBI, DBNDD2, DCAF6, DCK, DCSTAMP, DCTN2, DDA1, DDB2, DDIT3, DDOST, DDX10, DDX27, DDX42, DDX46, DDX5, DDX50, DENND10, DENND1A, DENND5A, DERL2, DEXI, DGAT1, DGKQ, DGLUCY, DHFR, DHRS11, DIDO1, DIP2A, DIRAS1, DIS3, DLG1, DMXL2, DNAAF10, DNAAF9, DNAJB5, DNAJB6, DNAJC7, DNAJC8, DOCK2, DOK3, DOP1B, DOT1L, DPM2, DPP7, DPY19L1, DRAM1, DTNA, DTX2, DUS1L, DUSP1, DUSP10, DUSP11, DUSP13A, DYNC1H1, DYNC2I2, DYNLL1, DYNLL2, DYNLRB1, DYRK1A, DYSF, E2F3, ECHDC2, ECHS1, EDF1, EEF1A1, EEF1B2, EEF1D, EEF1G, EEF2, EFHD2, EGFL7, EGLN2, EGLN3, EGR2, EIF1, EIF1B, EIF3C, EIF3CL, EIF3E, EIF3G, EIF3H, EIF3K, EIF4A1, EIF4EBP1, EIF4G2, EIF4G3, EIF6, EIPR1, ELF4, ELK4, ELMOD3, ELP5, EML3, EMP1, EMP3, ENG, ENO1, ENTPD5, EPAS1, EPB41L1, EPS8L1, EPS8L2, ERBIN, ERCC3, ERH, ERI3, ERLEC1, ESD, ETS1, EVC, EVL, EWSR1, EXOC4, FAAP100, FABP3, FABP5, FAF2, FAM157D, FAM174C, FAM20C, FAM234A, FAM50A, FAM76A, FAM78A, FAM89B, FANCG, FARP1, FAS, FAU, FBLN2, FBP1, FBRS, FBXL19, FBXO11, FBXO42, FBXW4, FBXW5, FCER1G, FCGR3A, FCGR3B, FCGRT, FCMR, FCSK, FERMT3, FGD4, FGFR1, FGFR1OP2, FGGY, FGR, FILIP1L, FIS1, FKBP1A, FKBP8, FLCN, FLI1, FLNA, FLOT1, FLOT2, FLYWCH2, FMN1, FN1, FN3K, FOS, FOSL1, FOSL2, FOXRED1, FSCN1, FTH1, FTL, FUBP1, FUCA2, FUOM, FXR2, FXYD5, FYN, G0S2, G3BP1, G6PD, GAB3, GABARAP, GABARAPL1, GABARAPL2, GAK, GAL, GALK1, GAPDH, GARS1, GBE1, GCC1, GDI1, GDI2, GGA1, GGA3, GGTA1, GID4, GLA, GLB1, GLRX3, GLUL, GM2A, GMDS, GMIP, GMNN, GMPR2, GNAI2, GNAQ, GNAS, GNB1, GNG12, GNG5, GOLGA3, GOLPH3, GPAA1, GPC4, GPI, GPN1, GPN3, GPNMB, GPR108, GPR183, GPSM3, GPX1, GPX3, GPX4, GRAMD1A, GRB2, GRINA, GRN, GRSF1, GSE1, GSN, GSTK1, GSTM4, GSTO1, GSTP1, GTF2I, GTF3A, GTF3C6, GTPBP6, GUK1, GUSB, H1-10, H1-2, H2AC18, H2AC19, H2AZ1, H2BC12, H3-3A, H3-3B, HAAO, HACD3, HADHA, HCFC1R1, HCST, HDAC11, HDDC2, HDGF, HEBP1, HELQ, HES4, HEXB, HGS, HIF1A, HINT1, HIRA, HIVEP3, HK1, HK2, HK3, HLA-A, HLA-B, HLA-C, HLA-DPA1, HLA-DPB1, HLA-DRA, HLA-DRB1, HLA-DRB3, HM13, HMG20B, HMGA1, HMGB1, HMGXB3, HMOX1, HNRNPA2B1, HNRNPC, HNRNPK, HNRNPM, HNRNPU, HOMER3, HP1BP3, HPCAL1, HPF1, HPS5, HSP90AA1, HSP90AB1, HSP90B1, HSPA4, HSPA5, HSPA8, HSPA9, HSPB1, HSPH1, HTT, ID2, IDH2, IER2, IER3, IFI27L2, IFI30, IFI6, IFITM10, IFITM2, IFITM3, IFNGR2, IGF2R, IGFN1, IGLON5, IKBKG, IL10, IL13RA1, IL17RA, IL18BP, IL1RAP, IL1RN, IL2RG, IL32, IL7R, ILF3, IMP3, INF2, ING1, ING2, ING3, INO80E, INPP5E, INPPL1, INTS10, INTS15, INTS3, INTS6, IPO13, IPO7, IPO9, IRAK1, IRAK2, IREB2, IRF7, IRF8, IRS2, ISCA1, ISCU, ISY1, ITGA3, ITGAM, ITGAX, ITGB1BP1, ITGB2, ITGB4, ITM2B, ITPKB, ITPRIP, ITSN2, IVNS1ABP, JAK3, JARID2, JPT2, JUN, JUNB, KANK4, KAT7, KCNAB2, KCNC3, KCNJ2, KCNMA1, KCNQ1, KCP, KCTD17, KDELR2, KDM4B, KDM5D, KDM6B, KDSR, KIAA0930, KIF1B, KLF13, KLF2, KLF6, KLHDC8B, KLHL21, KLHL27, KMT2B, KMT2C, KMT2D, KMT5C, KRTCAP2, LAMP1, LAMP2, LAMTOR1, LAMTOR2, LAMTOR4, LAMTOR5, LAP3, LAPTM4A, LAPTM5, LBR, LCP1, LCP2, LDHA, LDHB, LENG8, LEPROT, LGALS3, LGALS9, LILRB3, LIN7B, LIPA, LITAF, LLGL2, LMAN2, LMNA, LNPEP, LOC441239, LPAR2, LPAR5, LPL, LPXN, LRCH1, LRP1, LRP10, LRRC37A2, LRRC37A3, LRRFIP1, LRSAM1, LSP1, LSS, LTA4H, LTAP1, LTBP3, LTBR, LUC7L3, LY6E, LYN, LYZ, M6PR, MACROH2A1, MAEA, MAF1, MAFG, MAGED1, MAGT1, MAMDC4, MAN2B1, MAN2B2, MAP1LC3B, MAP1LC3B2, MAP1S, MAP2K1, MAP2K2, MAP2K3, MAP3K10, MAP3K11, MAP7D1, MAPK1IP1L, MAPK8, MAPRE3, MARCHF2, MARCKS, MARCO, MARS1, MATK, MATN3, MAZ, MCRIP1, MCRIP2, MCTS1, MDH1, MEAF6, MED11, MED15, MED25, MEGF9, MEPCE, MESD, METAP2, METRNL, METTL22, MEX3B, MFN1, MFSD12, MGLL, MGST1, MGST3, MICAL1, MICOS10, MIDEAS, MIDN, MIF, MIF4GD, MINK1, MKNK1, MLF2, MLXIPL, MMD, MMP12, MMP17, MMP19, MMP7, MMP9, MNT, MOB3A, MPDU1, MPG, MPHOSPH9, MPI, MPP1, MPV17, MROH6, MRPL28, MRPL33, MRPL4, MRPL40, MRPL41, MRPL44, MRPL49, MRPS14, MRPS18C, MRPS21, MRPS27, MRPS31, MRPS35, MRPS6, MS4A6A, MSANTD7, MSL3, MSN, MT2A, MTCL3, MTCP1, MTF1, MTHFD1, MTHFD1L, MTHFR, MTHFS, MTMR2, MTMR4, MTO1, MTOR, MTPAP, MTPN, MTR, MTRES1, MTREX, MTRF1, MTRF1L, MTRFR, MTRR, MTSS1, MTSS2, MTTP, MVD, MXD3, MXI1, MYADM, MYBPC3, MYC, MYD88, MYDGF, MYH9, MYL12A, MYL12B, MYL5, MYL6, MYL9, MYO15B, MYO18A, MYO1C, MYO1E, MYO9B, MYOF, MZT2A, MZT2B, NAA10, NAA60, NABP1, NACA, NADSYN1, NAMPT, NBEAL2, NBPF26, NCK1, NCKAP1L, NCOR2, NCSTN, NDUFA10, NDUFA13, NDUFAF6, NDUFB10, NDUFB2, NDUFB3, NDUFB4, NDUFB9, NDUFC1, NDUFS1, NDUFS3, NDUFS5, NDUFS6, NDUFS8, NDUFV1, NDUFV2, NDUFV3, NEIL2, NEMF, NFATC3, NFKB1, NFKBIA, NFKBID, NIBAN2, NICOL1, NKIRAS2, NLE1, NME2, NMT1, NOC2L, NOD1, NOD2, NOM1, NOMO1, NOMO3, NOP53, NPC2, NPEPPS, NPIPA1, NPIPA3, NPIPA5, NPIPA6, NPIPA7, NPIPA9, NPIPB3, NPL, NPLOC4, NPM1, NR1H2, NR1H3, NR4A1, NRBP2, NRF1, NTAQ1, NUBPL, NUCB1, NUCLEOLIN, NUDT3, NUDT4, NUDT4B, NUMB, NUP50, NUP85, OAF, OAZ1, OPA1, ORAI3, ORC3, OS9, OSBPL1A, OSBPL7, OSBPL8, OST4, OSTC, P2RX7, P2RY2, P4HB, PABIR1, PABPC1, PACSIN3, PAK2, PALLD, PALM2AKAP2, PARK7, PARL, PARP3, PARVG, PAXBP1, PBDC1, PCBD1, PCBP1, PCBP2, PCMTD1, PCNX3, PCYT1A, PDCD2, PDCL3, PDE2A, PDGFA, PDIA3, PDIA4, PDIA6, PDLIM4, PDXK, PEA15, PEBP1, PEF1, PEX16, PEX19, PFDN5, PFKL, PFN1, PGAM1, PGAP6, PGD, PGK1, PGPEP1, PHACTR1, PHC2, PHLDA1, PHLDA3, PHPT1, PI4KA, PI4KB, PIAS3, PICK1, PIGG, PIGP, PIGT, PIK3CA, PILRA, PIM1, PIP4K2A, PKM, PLA2G7, PLAU, PLAUR, PLBD2, PLCB2, PLD3, PLD4, PLEC, PLEK, PLEKHA5, PLEKHH3, PLEKHM2, PLEKHM3, PLEKHO1, PLGLB1, PLIN2, PLK3, PLPP1, PLSCR1, PLTP, PLXNB2, PLXNC1, PLXND1, PNKP, PNMA1, PNPLA2, PNPLA6, PNPLA8, PNRC1, POGK, POLD4, POLR1C, POLR1D, POLR2A, POLR2C, POLR2F, POLR2J3, POLR2L, POLR3F, POM121, POM121C, POMP, POU2F1, PPDPF, PPIA, PPIB, PPM1M, PPP1CA, PPP1CB, PPP1R10, PPP1R12C, PPP1R14B, PPP1R15A, PPP1R18, PPP1R37, PPP1R9B, PPP2R1A, PPP2R5A, PPP2R5E, PPP3R1, PPT1, PPTC7, PRAM1, PRDM11, PRDM2, PRDX1, PRDX2, PRDX3, PRDX4, PRDX6, PRELID1, PRICKLE3, PRKAG2, PRKCB, PRKD2, PRMT3, PRMT9, PRNP, PROSER1, PROSER3, PRPF39, PRR12, PRR13, PRR14, PRR5, PRRC2C, PRXL2B, PSAP, PSMA5, PSMA6, PSMA7, PSMB3, PSMB4, PSMB6, PSMB7, PSMB9, PSMD4, PSMD7, PSME2, PSTPIP1, PTEN, PTGDS, PTGES3, PTGES3L, PTK2B, PTMA, PTMS, PTPMT1, PTPN23, PTPRA, PTPRE, PTPRJ, PURA, PUS3, PWWP2A, PXMP2, PXN, PYCARD, QPCT, QSOX1, QTRT1, R3HDM4, RAB11A, RAB11B, RAB13, RAB1A, RAB34, RAB3IL1, RAB4A, RAB5B, RAB5IF, RAB6B, RAB7A, RAB8B, RABAC1, RABEP1, RAC1, RAC2, RACK1, RAD23A, RALBP1, RALY, RAN, RANGAP1, RAP1A, RAP1B, RAP2B, RAPGEFL1, RASA1, RASGEF1B, RASSF4, RASSF5, RBBP7, RBM12, RBM18, RBM19, RBM22, RBM25, RBM28, RBM33, RBM6, RBMS1, RBPJ, RC3H1, RCBTB2, REEP5, RELA, RELL2, RELT, REXO1, REXO4, RFLNB, RGCC, RGS10, RGS11, RGS12, RGS14, RHBDD1, RHBDD3, RHBDF2, RHEB, RHOA, RHOBTB2, RHOC, RHOF, RHOQ, RIC8A, RIN3, RIOK3, RIOX1, RIPOR1, RLIG1, RNASEH2C, RNASEK, RNF111, RNF126, RNF130, RNF145, RNF169, RNF181, RNF19A, RNF19B, RNF25, RNF26, RNF38, RNF44, RNPEPL1, ROCK1, RPA2, RPL10, RPL10A, RPL11, RPL12, RPL13, RPL13A, RPL14, RPL15, RPL17, RPL18, RPL18A, RPL19, RPL21, RPL22, RPL23, RPL23A, RPL24, RPL26, RPL27, RPL27A, RPL28, RPL29, RPL30, RPL31, RPL32, RPL34, RPL35, RPL35A, RPL36, RPL36A, RPL36AL, RPL37, RPL37A, RPL38, RPL39, RPL4, RPL41, RPL5, RPL6, RPL7, RPL7A, RPL8, RPL9, RPLP0, RPLP1, RPLP2, RPN1, RPP25, RPS10, RPS10-NUDT3, RPS11, RPS12, RPS13, RPS14, RPS15, RPS15A, RPS16, RPS17, RPS18, RPS19, RPS19BP1, RPS2, RPS20, RPS21, RPS23, RPS24, RPS25, RPS26, RPS27, RPS27A, RPS28, RPS29, RPS3, RPS3A, RPS4X, RPS5, RPS6, RPS6KA2, RPS6KA4, RPS7, RPS8, RPS9, RRBP1, RRP36, RRP7A, RTF1, RTL8C, RTN4, RUNX1, RUSC2, S100A10, S100A11, S100A6, S100A8, S100A9, SAFB, SAMHD1, SANBR, SAPCD2, SARAF, SAT1, SCAMP2, SCAMP3, SCAND1, SCAP, SCNM1, SCO1, SCYL1, SDC2, SDF4, SDHAF2, SDHB, SEC13, SEC23B, SEC24B, SELENOH, SELENOK, SELENON, SELENOW, SEM1, SEPTIN9, SERF2, SERINC2, SERP1, SERPINB6, SESN1, SET, SETDB1, SF3A2, SF3A3, SF3B6, SFMBT2, SFPQ, SFSWAP, SGK1, SGMS1, SGTA, SH3BGRL, SH3BGRL3, SH3BP1, SH3BP2, SH3GL1, SHARPIN, SHKBP1, SHMT2, SIGLEC11, SIGLEC7, SIKE1, SIN3A, SIRAL2, SIRPB2, SIRT2, SIRT6, SKP1, SLA, SLAMF9, SLC11A1, SLC12A2, SLC12A7, SLC15A3, SLC16A3, SLC1A4, SLC20A1, SLC25A37, SLC25A39, SLC25A6, SLC26A11, SLC29A1, SLC29A3, SLC2A3, SLC37A1, SLC38A7, SLC4A2, SLC66A1, SLC6A7, SLC7A7, SLC7A8, SLC9A6, SLC9D1, SLCO4A1, SLF2, SLIRP, SLTM, SMAGP, SMAP2, SMARCD1, SMC5, SMCHD1, SMG6, SMG7, SMIM13, SMPD4, SMTN, SNAPC1, SND1, SNRK, SNRNP70, SNRPA, SNRPB, SNRPD2, SNRPE, SNRPG, SNTB1, SNU13, SNX14, SNX22, SNX25, SNX30, SNX32, SNX33, SOD1, SOD2, SOX4, SPACA3, SPATA13, SPCS1, SPEG, SPG11, SPG7, SPHK1, SPI1, SPNS1, SPP1, SPRING1, SPRY2, SPSB1, SPTBN2, SQOR, SQSTM1, SRCAP, SREK1, SRGAP2C, SRGAP3, SRGN, SRP14, SRPRA, SRRM1, SRRM2, SRRT, SRSF11, SRSF9, SRXN1, SS18L2, SSBP1, SSBP4, SSC5D, SSNA1, SSR2, SSR3, SSU72, ST14, ST20-MTHFS, ST6GALNAC4, ST6GALNAC6, STAG3, STAM, STARD3, STAT1, STAT2, STAT3, STAT4, STAT6, STIP1, STK11, STK35, STK38L, STOML1, STX4, SUB1, SUCLG1, SULF2, SULT1A4, SUMO2, SUPT5H, SUPT6H, SUPV3L1, SVBP, SVIL, SYF2, SYN2, SYNGR1, SYNGR2, SYP, SYT17, SYVN1, TAB1, TACC3, TADA2B, TAF11, TAF13, TAF1B, TAF3, TAGLN2, TALDO1, TAMALIN, TAOK3, TAPBP, TARS1, TAX1BP3, TBC1D20, TBC1D24, TBCB, TBP, TBX10, TCEA1, TCF25, TCIRG1, TCP1, TECR, TEPSIN, TESK1, TEX2, TGFB1, TGIF1, TGM5, THAP4, THEMIS2, TIAM1, TIMD4, TIMM10, TIMM50, TIMP1, TIMP2, TIMP3, TIPARP, TIPE3, TKT, TLE5, TMA7, TMBIM1, TMBIM6, TMCC3, TMED3, TMED9, TMEM120B, TMEM126B, TMEM134, TMEM135, TMEM141, TMEM150A, TMEM150B, TMEM158, TMEM176B, TMEM219, TMEM255B, TMEM258, TMEM259, TMEM41A, TMEM69, TMEM70, TMEM86A, TMEM91, TMOD3, TMSB10, TMSB4X, TMUB1, TMX3, TNFAIP2, TNFRSF14, TNFSF13, TNIP1, TNK2, TNRC6B, TNS1, TOB1, TOLLIP, TOM1, TOMM70, TOP1, TOR1A, TOR3A, TP53I11, TP53I3, TP53RK, TPCN1, TPI1, TPM3, TPM4, TPP1, TPT1, TRAK1, TRAM1, TRAP1, TRAPPC1, TRAPPC10, TRAPPC14, TRAPPC5, TRAPPC6B, TREM1, TREML4, TRERF1, TRIM26, TRIM28, TRIM44, TRIM47, TRIM54, TRIM62, TRIM9, TRIR, TRMO, TRMT1, TRMT13, TRMT61A, TRPM2, TRPM4, TRPV2, TSC22D1, TSC22D2, TSC22D4, TSHZ1, TSNAX, TSPO2, TSR3, TTC39A, TTC8, TTLL3, TTLL4, TTYH3, TUBA1A, TUBA1B, TUBA1C, TUBB4A, TUFM, TWF2, TXN2, TXNDC12, TXNDC17, TXNL1, TXNRD1, TYMP, TYROBP, TYW1B, U2AF2, UBA52, UBA7, UBALD2, UBB, UBC, UBE2I, UBE2L6, UBE3A, UBE4B, UBL5, UBN1, UBR3, UBR4, UBR7, UBXN10, UBXN4, UCHL1, UCK2, UCKL1, UCP2, UHRF1, UNC13B, UNC13D, UPF2, UPP1, UQCR10, UQCR11, UQCRB, UQCRC1, UQCRH, UQCRHL, UQCRQ, USB1, USP1, USP10, USP14, USP2, USP20, USP29, USP36, USP51, UTP11, UTP18, UTP23, UVRAG, VAC14, VAMP8, VASH1, VAT1, VCPKMT, VDAC1, VDAC2, VEGFA, VILL, VIM, VKORC1, VMAC, VMP1, VOPP1, VPS16, VPS35, VPS37B, VPS37C, VRK3, VSIG2, VTI1B, WARS1, WBP2, WDR11, WDR41, WFS1, WHRN, WIPF1, WNK1, WSB1, WSB2, WWP2, XAB2, XPA, XRCC1, XTBD1, XYLB, YBX1, YJEFN3, YPEL3, YPEL4, YPEL5, YRDC, YTHDC1, YWHAB, YWHAE, YWHAG, YWHAH, YWHAQ, YWHAZ, ZBTB20, ZBTB40, ZC3H4, ZC3H7B, ZCRB1, ZDHHC8, ZEB2, ZFAND2B, ZFHX3, ZKSCAN1, ZMAT3, ZMIZ1, ZMYM3, ZMYM4, ZNF207, ZNF316, ZNF331, ZNF362, ZNF37A, ZNF384, ZNF385A, ZNF414, ZNF444, ZNF512B, ZNF555, ZNF600, ZNF618, ZNF621, ZNF692, ZNF706, ZNF761, ZNF787, ZNF814, ZNF830, ZNG1A, ZNG1C, ZNG1E, ZNG1F, ZRSR2, ZSWIM7, ZSWIM8, ZYX

Column: jciinsight-10-184518-s117.xlsx-Fig_S8E-features_plot
Genes (13): GSTP1, LGALS1, MT1A, MT1E, MT2A, MTA3, MTMR11, NDUFB7, PTPN21, RBMX2, S100A10, TRAPPC13, TSPAN31

Column: jciinsight-10-184518-s117.xlsx-Fig_S12A-Unnamed_0
Genes (7): BHLHE40, CYGB, DDIT4, FOS, SLC7A5, TBC1D16, ZNF385A

Column: jciinsight-10-184518-s117.xlsx-Fig_S14E-Unnamed_0
Genes (8): DOT1L, FGFRL1, LPAR5, PLXNB2, RIN3, SCAMP4, TNFRSF1B, TTYH3
